Source: Rummagene, which extracts columns of genes from supplementary tables. Genes are given as human symbols even where the study used another organism, and not in the table's order.

Genes (9): AR BRSK1 CYP2B6 CYP2C19 CYP3A4 ESR1 FANCI NPY2R TNFAIP8
Column: CTS-17-e13827.nxml-TABLE_3-Gene_studied

Genes (23): ARHGEF7 BRSK1 CYP2B6 CYP2C19 CYP3A4 DAB2 FANCI IGF2R LGI4 MCM8 NPY2R PCSK1 PELO PRKCE PROS1 RAD51 ST6GALNAC3 STEAP4 TNF TNFAIP8 UGT2A3 UIMC1 ZNF485
Column: CTS-17-e13827-s001.docx-3-Study_3_1

Genes (20): ARHGEF7 BRSK1 CYP2B6 CYP2C19 CYP3A4 DAB2 IGF2R LGI4 MCM8 NPY2R PCSK1 PELO PRKCE PROS1 ST6GALNAC3 STEAP4 TNF TNFAIP8 UGT2A3 ZNF485
Column: CTS-17-e13827-s001.docx-3-Study_3_2

Paper: PMC11199333
